Paper: PMC10965300
Gene lists read by software from the paper's tables and supplementary files (Rummagene). Names were converted to human gene symbols, whatever the organism studied; row order is not kept.

Column: 10-1055-s-0044-1785442.nxml-Table_1-Gene
Genes (30): UGT1A1 LPIN1 SFTPB DGUOK CYP1B1 AGXT PRKRA RAB3GAP1 ALMS1 CHRND ANTXR1 SMARCAL1 ALS2 MERTK DYSF GALNT3 PROC ABCB11 HADHA UNC80 TPO CNGA3 CNNM4 LRP2 ABCA12 SRD5A2 GFPT1 KYNU PREPL GGCX
